Paper: PMC12494468
Gene lists read by software from the paper's tables and supplementary files (Rummagene). Names were converted to human gene symbols, whatever the organism studied; row order is not kept.

Column: 1568889.f1.docx-0-Gene_or_nearby_region
Genes (8): CAPN10, FMO1, SLC22A1, SLC47A2, SLC47A1, C11orf65, SLC22A3, PPARGC1A
